Source: Rummagene, which extracts columns of genes from supplementary tables. Genes are given as human symbols even where the study used another organism, and not in the table's order.

Genes (7): CD6, CD1A, CD4, CD2, SLC25A5, C5, C3
Column: rehab_v11i1e53084.nxml-Table_1-Neurological_lesion_level

Paper: PMC10790203
